Gene lists read by software from the paper's tables and supplementary files (Rummagene). Names were converted to human gene symbols, whatever the organism studied; row order is not kept.

Genes (57): CCNE1, STAT3, HTATIP2, FGF2, IL1A, PLCL2, SREBF2, CD40, SDCBP, TGFB1, IL36R, PNPLA2, NDUFA13, RLN2, IL32, NR1I2, IFNG, IL15, ECSIT, PYCARD, IL6, EFNA3, PTGS2, MBTPS1, HSPA5, E2F3, PPARG, IL24, SOX17, NR1H3, HIF1A, TFDP1, IL1B, SPP1, EFNA5, PLCL1, HMOX1, ACSS2, INSIG1, IL36A, ST8SIA1, MMP1, IL18, F10, IRF6, F3, ACACB, MFSD2A, DDIT3, SCAP, INSIG2, TNF, EGF, E2F1, VEGFA, CTSS, IL17A
Column: Table3.xlsx-Sheet1-Unnamed_1

Genes (1308): ZBTB21, CMTM3, CCNL1, STK3, TRIM6, PSME1, PSG1, TUBB3, PSMA5, PSMF1, CFH, TNFAIP6, CREG2, WDFY2, UPRT, UBA6, CALHM3, MMP10, PSMA3, MARCHF4, RPRD1B, TNC, CYSTM1, SYTL3, SUPT6H, FAM43A, CYP4F11, PDLIM1, DDX41, RAPGEF3, ZC3HAV1L, CELSR2, BAZ2B, DRAM2, CTTNBP2NL, KIF13B, TLR3, ZNF551, SLC75A1, NMUR2, ATXN1L, VLDLR, PLAAT2, AKR1C1, ADGRE1, MILR1, CCNG2, CHST3, STING1, CCDC198, C1QL1, NAV1, USP2, FOXP1, ELOVL7, S100A13, SLC27A2, BCAT1, SLC38A1, NEDD4, OR4D5, RNF144B, MXRA5, IGF2BP3, RGS17, CGB2, SLC47A1, NOCT, SAMD5, KCNK5, BNIP3, MRPL33, TRIO, SYTL5, ALG3, SMG5, NPEPPS, INSIG2, GLDC, PFKL, ALDH1A1, GDPD1, ACAT2, SLC25A36, DKK1, MMP2, RHOBTB1, MATN2, FRMD3, PDZK1, NFE2L1, MT1B, STK17A, HERC3, TMPRSS4, SNAI2, CD70, DCDC2, KRT80, LIPC, EYA4, ULK1, NTSR1, POLR2G, PPP2R1A, PCDH10, TRIB2, ZNF292, STAC, TPD52L2, ABCA1, SLC39A8, PIEZO1, NMU, PLCH1, KDM7A, TCTN2, NCBP2AS2, ACADSB, AKR1C3, MT1X, PGAP4, IMP3, FOXM1, ANKRD29, TAP1, ANXA11, JUN, CAV1, PPP1R15A, PGD, MRPS10, KAZN, SAMD12, SIRT1, MRPL42, SAP30BP, RTKN2, HMGCR, IRF2BPL, UGT2A3, PARP6, DHX16, CFI, SLC3A2, GPX8, SH3GL3, ADGRL3, TNFRSF12A, ZNF836, MED15, BCL9, FRMD6, UPF1, ALDH3A2, PCCA, EHF, EPHA2, SMYD2, DCLRE1B, EFNB2, TAGLN2, TCEAL1, DERL1, FUT8, MSR1, RRAGA, IMPA2, NCOA5, NALCN, SERINC3, CYP51A1, MSH4, PKP3, IDI1, IGF1R, ERBB4, P4HA1, ABCC3, PDCD6IP, CPT1A, HCCS, DHTKD1, PGM1, MYO5C, MSI2, MIA2, CDK17, PGAM4, PKP2, FAM3C, MGST1, APBB1IP, ZNF432, HEG1, ZNF860, SMAD1, BOK, IKZF5, IDH2, SLC47A2, IRS2, BCL6, PWP1, RLF, G6PD, TMEM97, CDC34, HERC6, TNFRSF11A, MAP2K1, TMEM45A, ADAMTS6, PGAM1, PODXL, FUS, ARSD, PECR, FAM13B, ITGB4, NFIL3, YIPF3, RORA, ATL2, PPA1, NR3C1, HIF1A, SMPD4, HIBADH, ANKLE2, KLHDC2, SFRP1, COPS4, DEPP1, LDLR, ZDHHC6, G6PC3, PKM, DENND5B, PIGA, SACK1B, HNF4G, PLAU, PTPN22, PFKFB4, EPC1, KCTD5, TRPC4, RALA, SPARC, NAV3, SLC51B, SESTD1, ZPR1, GBP1, SMIM14, PTTG1IP, TGM2, SESN2, SMARCA2, TRANK1, EDNRA, TMEM127, ARHGEF10, IFI35, SLC18B1, ZBTB38, FAM162A, ENPP2, SLC9A8, PER2, C11orf24, PPP4R1, THBD, EIF4EBP2, ABCC2, CES1, CDK6, CHSY1, LRP1, PXDN, GEM, GBP2, CAVIN1, APOL1, GNE, SLCO2B1, STC1, CA9, FHIP1A, PDCD1LG2, GPR63, GRPEL1, MAP4K4, DSEL, LIF, DEPTOR, ZNF585A, NRG1, NQO1, TCIM, CFAP53, TUBB6, PLS1, TLCD4, IDO1, ATXN10, CLK1, GPI, IWS1, ZFP36L2, LSS, KDSR, TPD52L1, COMMD9, ITPR1, PLEKHA6, HMGA1, SEC61G, NBEA, TNNT2, ZNF543, MYO6, KHDRBS3, ANPEP, BRPF3, RUNX3, CXXC1, ALDOA, SYT7, MSC, EXOSC5, CACNA2D3, SCNM1, MOB3B, DNAJC25, KCNK1, CEP135, SLC16A2, THRB, DCBLD2, MT1F, MIA3, VWA8, SH3GL1, F3, STARD4, LPCAT1, SIPA1L1, STC2, TINAGL1, CLDN3, DOCK3, MEAK7, KLF6, RRAS, NXF1, MTFP1, CXCL8, TMEM120B, PARP14, SCN8A, CPNE8, ELF3, CRYL1, COL5A1, NFIA, ATG9A, ARMC7, FTH1, SEL1L, CAT, IL33R, OR51B4, RSRC2, FNDC10, TAF15, TICRR, OSTM1, ENO2, XPR1, PLXNA3, PTPN13, RHOBTB3, RIPK4, STAG1, CD200, DIPK2A, FBLN2, MBNL3, OSGIN2, MEF2A, S1PR1, MT1H, ADM, MOCS1, BTG1, PPP1R3C, SLC39A4, RECQL, GAPDH, FBN1, ZDHHC3, MED16, MGME1, VIM, ILK, RND3, ATP8B1, FAM110C, ENAH, GK5, PGM2L1, PCDHB8, SLCO4A1, SPP1, MPDU1, TTC3, CLDN10, BIRC2, ADAMTS1, SWAP70, SLC7A5, GUCY1B1, PPA2, PDE1C, ENO1, CYP24A1, SYNJ2, JUP, JADE2, BCL2L1, RAB3D, ZFHX4, OSBPL11, MT2A, NARF, KLF7, VPS13A, PSMB8, LHB, GOLGA8A, DPH6, LIPG, HIP1, MPI, PPP2R2C, MYLK, RUMY4, CXCL1, RBMS3, TACR1, CHML, DPP9, TNFAIP3, AMMECR1L, PGPEP1, MCCC2, MYH9, MXD1, COTL1, FFAR4, TFRC, CKB, KLF10, MGLL, NOSIP, SEMA7A, CLDN1, FSBP, FBXO28, ERO1A, SCEL, ACP6, KCTD11, AHNAK2, STS, ASRGL1, SIK1, CAPRIN2, ASAH1, BNIP3L, EPB41, LRRN4, ANXA10, ERG28, CFAP68, RAPGEF4, TPCN1, CA5B, DDIT3, MED10, FNBP1L, MSL3, HMCN1, LRRC8D, PPM1A, SEC23A, CREB3L2, DHCR7, KRT81, M1AP, ADPGK, CYP1B1, C6orf132, VEGFA, UBE2L6, LNPK, SEMA6B, AKAP12, TAF3, PCBD1, RASGRF2, CD68, EBP, MSH2, PLEKHA2, SPRY2, COL18A1, APCDD1L, UBALD2, NCKIPSD, CITED2, E2F7, GBE1, ZNF749, CD59, BLZF1, RALGPS1, SMAD6, PPM1B, ERRFI1, PRIMA1, MT1HL1, SMAD7, TSSK3, GCNT2, CDH6, QSOX1, ZNF618, APOL2, PSMB9, L3MBTL3, ADRB2, MANSC1, NRP2, SERPINB1, HK1, GJE1, PALS1, RNF122, GRB7, SRGN, SH3RF1, HOXB6, CCNY, NIBAN2, DDX49, SGPP2, PBK, MFNG, ARID5B, SH2B3, PORCN, CFAP96, NHEJ1, PTPN4, CSF1, C1orf116, SLC6A8, RRN3, PCDHB5, RTN4IP1, SLC46A3, SYTL2, NUAK1, SIPA1L2, EPC2, NUDT9, TPMT, P4HA2, C11orf71, ORAI3, TRIM22, IBTK, GPR39, PSD3, MBOAT1, TRIB3, ME2, ARLN, TRIM37, SERPINE2, DIO2, EIF1AD, MID1, SNX33, APOL6, KLF2, SGF29, TRIM2, FRK, PLCG2, SOX9, SERPINB8, ARL4C, FOSB, ARL14, SERPINE1, DDX60, SLC30A1, RIOK3, MUC1, ZDHHC12, EPHB2, XYLT1, SMS, ANKZF1, INSYN2B, PARP9, EPAS1, UBASH3B, NPIPB11, SFN, EREG, POLR3A, SMPD1, SH3BGRL3, SBF2, B2M, PEG10, SACK1A, GJB3, PSG9, MSMO1, PTHLH, SERPINB5, AHCYL1, CLK3, NDRG1, FOLR1, PEX2, CHCHD2, CAVIN3, GSTM4, ANKRD30B, TFAM, ACSM3, ARHGAP26, TNS1, ZNF395, ERMP1, TMEM238, ARHGEF3, BST2, SLC35E1, CLOCK, HSD17B4, KLF5, ITGA2, ZNF608, PTPRB, MFAP5, CCDC62, SORBS2, PPARG, SMKR1, TMTC1, WEE1, IL1RAP, GYG2, SLCO1B1, JUNB, RTL8B, PRKACB, SLC29A3, CFAP91, ABL1, YOD1, KLHL13, DOCK4, TGFA, ZNF160, LGALS1, NHERF2, H1-2, TES, NAPEPLD, PTPRS, ETS1, S100A10, GYS1, TFPI2, FZD6, H2AC6, TNFRSF11B, MARVELD1, TFCP2L1, RBM8A, BZW1, PLP2, ASAP2, GADD45B, RELA, DUSP10, TAF5L, DECR1, MTHFD2, H1-0, NOVA1, CLPTM1, CYFIP2, RBM47, PLAGL1, ANGPTL4, AKR1B10, TLCD3A, NR1D1, HSPA4, TNFSF14, SLC44A2, PLOD2, KDM4B, MKNK2, COPS8, FXYD5, MAPT, MGAT4A, ID1, DENND1B, PLOD1, RAB11B, SMAD5, INSIG1, DYNLRB1, ZFYVE1, ENC1, FOXD1, ITGA5, RHEX, COX20, LPCAT2, COLGALT1, STON2, EDIL3, TAP2, TRAF4, CRKL, CBR1, CALB1, NREP, GK, SHISA2, STEAP3, HBEGF, TTC13, YEATS2, NUP210, BTN3A3, FAM32A, FGD6, TMSB10, RASSF6, RIN2, SAMD9L, KIAA2013, TGFB2, ZNF114, TAF4B, TP53I3, CLIC3, LRBA, PLAAT3, ANKH, INHBA, NUCB2, DUSP3, NHSL1, NFKB1, TNIP1, TFPI, SHISA9, HAVCR1, ZDHHC18, PDK3, RTL8A, LBH, EDN1, WDR54, TRNP1, DGKH, SIGLEC15, OSMR, SPA17, DSC2, SMG9, JARID2, TIPARP, VKORC1, LUM, CDK2AP2, COQ3, IFT70A, SALL1, IGFN1, BCAS2, ZSCAN31, DZIP3, SWT1, PERP, HCFC1R1, GPC6, PPP1R18, GRN, PIGT, SLC2A1, ARRDC3, THOC6, ESPN, KIT, MLXIP, CALCOCO1, KRT7, FOXF2, SLCO1B3, ZNF704, IER3, BCKDK, DPY19L2, LOX, BRWD3, EXOC6, CIART, BTN3A1, GLIPR1, ERVK3-1, PLCE1, LAMC2, PYGL, MAP1LC3B, MMP1, CCNT1, DGKA, GALNS, AAK1, CETN2, BCL7B, CCDC50, ITGB8, TMT1B, FABP5, TGFBI, ARHGAP42, PRPF38B, SGK1, CAMK2D, HGD, RHOB, MXI1, MAGED1, SIM2, PEA15, MT1A, PADI1, PATJ, CHST11, CYB5A, SDC4, ATP8A1, EGFR, MYC, SLC25A29, ARHGEF18, TSR1, TRIM38, CSTF3, TBC1D20, TSPAN15, HDHD2, CSRP2, NRIP1, AKAP19, ZNF470, TMEM43, APH1A, PAX8, RARA, CHORDC1, NIPAL3, HMGCS1, CDH1, FMNL2, CGNL1, ZNF654, HNRNPU, TK1, SEMA4B, PNMA1, RFX3, VASN, GADD45A, KLHDC9, TANC2, MBNL2, SLC2A12, BACE1, HCN2, CAVIN2, DYNC2LI1, SETBP1, LHX1, LMLN, SORT1, PPARGC1B, B3GALT5, CXCR4, NT5E, TNFAIP2, PITRM1, PSG3, CCN2, KDM4C, EIF5, MTHFD1, ACTMAP, CHIC2, RSBN1, FAM167A, NOG, ADGRF1, PFKP, SLC4A4, DDIT4, CASTOR2, ABCC4, ADAM10, DMKN, ANKRD18B, MDC1, PLAAT4, CEP70, KRT5, IPMK, PDK1, SLC4A8, CA12, ESYT2, IFI6, CD55, IL6R, CADM1, ACOT13, CENPT, PFKFB3, PLEK2, PGK1, TIMP3, LPP, MT1G, TACSTD2, MYRF, ALOX5, FIGN, USP36, PPP1R9A, MUC5AC, BTC, ID3, PIAS2, CDCP1, KCNMA1, PIR, AKR1B1, RAB29, MTREX, CP, CTSH, UCP2, MMP7, SBDS, PDZD2, PTGIS, G0S2, TXNIP, HES2, ERCC2, SLC16A7, ZNF622, PRMT3, ZNF75A, GFRA1, IGFBP1, SNAI1, ZNF350, ANKRD54, GLTP, VCPKMT, ETFDH, SULT1C2, TSC22D2, WNK1, ARRDC4, HERPUD1, PEDS1, AHR, LY6G5B, SLC38A2, PAG1, EPHX1, CNTNAP3B, OCLN, DOCK5, COL12A1, TNFSF9, ZNF185, PRDX2, DMXL2, NOS1, RPTOR, PRRG4, DNAJC3, SPC24, MBD1, PLAT, ZBED2, NAT10, EMP3, DPYSL3, MAN2B2, FASN, NRP1, ME1, TPI1, HAS2, GASK1B, PPARGC1A, BROX, GATA6, DCBLD1, IGFBP3, ECE1, TRAP1, BHLHE40, PUS7, RDH10, PAM, CDH13, ASS1, ADCY6, EGLN3, TARBP1, SLC35A1, DUSP4, KCNMB3, FURIN, PPTC7, SQLE, TGFB1, WSB1, BAG1, BTN3A2, RNF24, CD109, TSPAN5, IVNS1ABP, IL18, NCBP3, KLHDC7A, FAT4, SRPX, GJA1, SSBP2, SCD, ACACA, OSGEPL1, MET, UGDH, TNFRSF10B, VPS28, ULBP2, MYO1E, BKGD, CD44, GADD45GIP1, PSG4, CLU, PTGS1, MAP7, GMDS, TMEM222, RNASET2, AMN1, HEATR5A, CADM4, NPY4R, RPL28, PCDH11Y, DPP4, NPTX1, GLI2, H4C8, DHRS3, GRID1, TENT5A, PAK3, ARFGEF3, KCTD10, GALM, ABL2, NPNT, NFKBIZ, CCNG1, ZNF778, TLL1, HMGA2, KDM3A, DARS1, TRAM2, IRF2, FTSJ1, PKP4, KIAA1549L, ARK2C, KRTAP2-3, HACD2, PCCB, FADS2, WDR13, S100A11, TKT, GCNT3, ETFRF1, HOXB5, COL8A1, COX17, TGFB1I1, THAP11, LDHB, CHKA, BCAM, MAP3K13, BICD1, CCL28, ZFP36L1, SPOCK1, PPM1L, SAMHD1, TOMM34, PTPRR, SLC7A2, SAT1, LDHA, ADAM12, NET1, SMARCAL1, TSPAN18, PARD3B, ARF5, FGFBP1, FN1, SEMA6A, FOXQ1, APOO, AK3, PSME2, ZNF107, GPRIN3, RNMT, BMAL1, HILPDA, PTPN14, HS3ST3B1, PLAUR, LRRC66, ZNF841, FBXO8, HMOX1, TAX1BP3, POMT2, FAH, SGK2, SPRING1, TSPAN1, OPTN, KAT6B, UTRN, ADAP2, CACNA2D1, ERAP2, GSR, HSDL2, PES1, PNPLA2, ZMAT3, ATP10D, SLC48A1, NIBAN1, PMEPA1, DPYSL2, CTSC, PCDH18, ABCG2, AMIGO2, ATP6V0A1, NR4A2, UTP25, AKR1C2, TBX3, SLC35A4, ANO5, IL1R1, PXN, SERINC5, GBP5, PDGFC, TENM1, COPG2, RBPJ, UBE2O, CDC14C, FEM1C, STX18, DUSP9, EPCAM, SLU7, TNFRSF10D, MACO1, ARID3A, MNAT1, ALDH3A1, RNF157, IFIH1, HLA-DMB, ELK3, EGLN1, TNFSF10, CFAP251, PPP1R3B, H2BC21, PPP1R13L, TFIP11, FOSL1, MAL, RGS3, RNF19B, TMOD1, AK4, AKAP5, ADGRG1, TMCC1, ATP5MC1, XPO6, RIT1, PMP22, LACTB2, SLC29A1, DUSP1, PIK3R1, PLXNA2, INTS8, ZBTB20, DLG3, BTBD6, POFUT4, VAV2, MYO5B, MIX23, MIMS1, MALL, DNMT3B, SLC35F3, LRRC17, AGL, CFAP47, PIGW, SOWAHC, TRNAU1AP, PPARA, ALDOC, ANKRD37, IL1A, ALKBH5, MIF, LDOC1, TCF19, CDA, GGCT, SPATS2L, ANO6, KDM2A, HK2, PLD1, GSTM3, MYORG, H1-6, SAP30, P4HB, ZHX2, LOXL2, RTL8C, FERMT1, MRFAP1, ENTREP1, SYDE1, ARAP2, PARD6B, PNRC1, TSPAN2
Column: Table1.xlsx-H-C_vs_N-C-Unnamed_6

Genes (937): PTGIS, NIBAN1, KMT2D, ADCY9, TNFRSF10D, SLC48A1, TNFSF9, ADCY3, TMEM171, SLC25A16, ZNF280A, TAF9B, DNHD1, AFF1, SNX3, ARHGAP23, PLAAT2, GABRA2, UCP2, MPRIP, PYGB, TMEM33, TP53INP1, KAT2A, AOC2, CAD, WDR47, MCOLN1, TNFAIP3, ZNF571, L1CAM, PRMT5, KIF1C, TMEM117, SRM, TNFAIP6, SQLE, KYNU, DHTKD1, PNPLA2, CCN1, GFRA1, GDAP1, UPP1, MBOAT1, TAGLN, SEMA4B, TENM1, PHGDH, THBS1, SRSF3, ALKBH2, DFFA, ZNF107, SRSF7, WDR62, FOXD4, RHOBTB3, TSPAN18, YLPM1, CAVIN2, PTGS2, ANKRD12, ADAM15, ADAMTS6, SLC44A2, TUBGCP4, DIMT1, ZC3H7B, RBCK1, KIDINS220, CPA4, IFI30, ZNF493, CLEC2B, TMEM161A, TRAM2, POLA2, KITLG, CRIM1, HSD17B7, MCAM, PMAIP1, VEGFA, MLXIP, SRGN, FAM25A, IRGC, ITGA2, HEG1, MINDY2, HSPA4L, MTSS2, TMEM45A, MGST1, PNMA1, ZNF527, PLCE1, DHCR7, ZNG1E, RAD18, SP140, LONRF2, FBXO8, MT1F, WASHC2C, APBA1, COPE, SET, PERP, RSRC2, ULK2, PRTG, TEX10, TCEAL8, MVD, SKA2, EEA1, CTSL, G0S2, PPP4R4, MYH10, SRPK1, NLE1, ADRB2, TRPC4, LIMCH1, NDUFC1, PPARG, USF2, FANCI, H2BC14, SERPINB5, COL18A1, APOL2, KRT8, CCDC91, PHLDB2, NINJ1, GULP1, TAP2, JADE1, NEDD8, BCAT1, H4C8, CTH, MAL, H1-1, NRP2, G6PC3, PSME2, SHMT2, KLF10, MT1X, CCDC152, RYBP, TNFRSF11B, TNC, SAP30, BCL9, HOXB9, LDHA, TIMM50, KATNB1, CEP112, ID3, FAM171B, PDE1C, ERRFI1, XBP1, PNRC1, EHD4, CNN2, GBE1, ANKRD18B, SLIT2, MMP2, NPY4R, KRT18, CDK17, STX12, NR2C2AP, ORC1, FAHD2A, FRMD6, DGKH, PRDX5, EIF4A3, PLAC8L1, JARID2, SLC38A2, POLR3E, AGO1, TGM2, LIPG, HOXB5, IL17RB, CPEB4, PALLD, ADAT1, SERPINI1, CCNL1, UPF2, ANGPT2, FOXQ1, P4HA1, SLPI, BROX, SYTL2, GGCT, WNK1, ATAD3A, F2RL2, SPEN, ATXN2L, RNF217, ZNF100, ATP8B1, PGAM1, RIOK3, KRT5, H2BC17, ZBED6, NCR3LG1, PSME1, ARL14EP, MMP13, SOCS7, INSIG1, HTT, SLC25A19, TGFB2, NAGA, SMS, IER5, NEU1, ANKRD52, FARSA, RBMS2, PDE3B, CENPW, HMGCS1, COX7B2, HLTF, PRICKLE1, CACUL1, KLHL42, CYP51A1, EAPP, POLG2, OPHN1, TRAF4, GSTM4, BIRC5, DNAJB7, SOX17, MARVELD2, TRAP1, TMEM59, NRCAM, ZNF326, FMNL2, PTPRF, SOWAHC, NMUR2, PFKFB3, IL6, CREB5, STX8, CTR9, SLC12A2, PSAT1, EPC2, SREK1IP1, ATP6V0A1, MYBBP1A, TAX1BP3, CXCL1, RBM48, RNF185, RBM47, ZNF704, ENAH, CACHD1, BNC2, AHCY, PSG4, EGLN3, ARHGEF26, SIGLEC15, GPI, CASK, TSSK3, MTX3, ADAMTS15, PDCD2L, NFXL1, USP49, SLC9A7, E2F2, PLAAT4, WDR27, CTSC, BHLHE40, COL12A1, NFIA, FOS, IL36B, MOXD1, COX20, GEM, RUVBL2, METTL8, HNRNPU, BLTP3A, SLC1A4, SECISBP2, PSMB8, CDCA7L, FTSJ1, SLC2A1, TUBG1, SINHCAF, CADM1, CMYA5, PPP1R9A, TBC1D24, FOLR1, NXF1, NF2, TRMT1, DNAJA3, RELA, DCXR, GRAMD1A, NFIB, RNMT, ADGRG6, TNNT2, BRCA1, DAGLB, KRTAP2-3, NARF, SNX9, CCNT2, MSH5, PLOD1, TROAP, ANKRD1, PMP22, KMT2A, S1PR1, PLXND1, CKB, ZNF90, COL4A4, ZNF43, CYLD, ZFYVE1, MTX1, HBP1, INSYN2B, ATF7IP, PKM, RBP7, TECTA, TIMP2, RAB27B, STARD4, TMEM54, CP, INSIG2, SLCO4A1, KDM5C, COL4A2, SAP18, CEMIP2, SPINT2, HK2, NSUN5, GK5, KIF18B, PKP2, KRTAP2-2, CEBPZ, POLE3, NDRG1, DENND1B, ANO6, PRKDC, EHF, EDNRA, CARM1, ADAT2, SOD2, POLR3K, SPTLC1, FOLR3, RABEPK, DST, ADGRL1, ATP5MC1, EIF3G, NPNT, PLEC, NFIX, RRP1B, ARK2C, SRSF1, TUBG2, DCAF10, PRRG4, MED27, SH3RF1, NOC4L, KHDRBS3, KCTD11, MAST3, OS9, TMEM245, BNIP3, DCDC2, HMGA2, ZNF391, ATP5MGL, DUSP10, GSTM3, ZNF844, KBTBD8, EYA4, AGO2, WDR12, NUP210, MAP3K9, PLCB4, ANKUB1, ETV4, MUC13, SGK1, CD70, CDH24, GDF15, PRRC2A, SELPLG, HSPA1A, HIF1A, PDXP, AKR1C2, M1AP, ATP2B1, HNRNPC, C5orf22, RAD23A, GPX8, TTLL12, MUC1, SPRY2, RAET1L, MID1, SRGAP1, IL23A, RIPOR1, VPS13A, COMMD9, DHRS2, RFLNB, PDS5B, ZNF570, RAPH1, CCDC62, GSTT1, KRT17, H2AC13, TMEM238, PBXIP1, KCNMA1, SLC27A2, MARS2, POMK, PSME3, GSR, MYO5C, TTLL3, UBFD1, FBXO28, TFRC, RNF157, IDI1, RNF152, OCRL, RBM24, ETS1, NTNG1, CELSR2, CCN2, GLB1L2, DSEL, TAS2R4, PCBD1, PSPH, FYB1, EP400, COL4A1, RXFP1, ALG3, MYO19, MMUT, KDM3A, HTR1D, ZNF664, GNG11, KLF4, TTC9, LSS, MMP1, ATP6V0A2, H2AC6, MYBL2, WIPF1, SELENON, PXN, SLC2A10, EPS8L2, TM6SF2, COASY, CXCL8, NUAK2, CPO, MTHFD1, SSH2, ANTXR1, ITPR1, NSDHL, PITPNM1, ARL6IP4, TET3, NECTIN2, BACE1, ZFP30, TBX3, PTER, DHX9, CYP4F11, SLU7, ALDH7A1, PTPRS, SOX9, MAST4, ZNF738, VWA8, POFUT4, NFKBIZ, FER, MSI1, RRAGA, SMAD9, ZNF556, PPM1A, NR4A2, UBR4, PYGO1, OCLN, SF3B6, PDCD11, VGLL3, WDR74, DNMT3B, LSMEM1, SLC7A2, TENT5C, PLAAT3, BTG1, PXMP2, CEACAM19, ZNF569, CYFIP2, IGFBP7, EFEMP1, ODC1, HLA-B, ALPK2, RND1, PNRC2, AXL, RPSA2, DAB2, SLC25A5, TICAM2, PPP1R15A, SAFB2, SYF2, CCL20, PAM, ARRDC4, COPS2, SPTLC3, SESN3, ZFP57, BRI3BP, PPA1, CTSS, CD151, CLIP1, DDX60L, ATP5F1D, SLC25A6, NT5DC3, ACTBL2, APOL1, SCN8A, MSLN, LTN1, MMP10, LRRC8E, ZBTB20, EGLN1, HMGCR, ZNF654, TNFSF14, SHISA9, ERCC2, FRAS1, CFAP53, PNPO, MDM2, CCNB1IP1, RPE, MLF2, GPR135, PJA2, SKP2, GORAB, LUC7L3, PCDH10, INTS4, MXD1, EML4, ACADVL, MIF, RFPL4AL1, TXNIP, CPT1A, RAB3B, RORA, PTPRJ, PADI1, BICC1, CCNG2, HELQ, KRT80, BCAM, SIRT1, THSD7A, BLVRB, H2BC5, SHISA2, CUL4A, FAM86B1, IGFN1, PLEKHF2, INPPL1, STAG2, FAM162A, NUP153, ELK3, TNNC1, CDS1, NREP, MANSC1, CHTF8, GADD45B, H2AC4, AIMP2, AMOTL1, HEXIM1, NMU, SCARB1, AMMECR1, RLF, CWC25, HNF1B, MITF, KPNB1, GCNA, CLK1, SHROOM3, PPP1R15B, LETMD1, CALB2, PGK1, MYPN, RNASEH2A, H2BC9, ARRDC3, DDHD2, HAS2, FGFBP1, DNAJA1, GTF2B, DIS3L, CDK5RAP1, ZNF830, SFR1, SERTAD4, ZNF827, ARHGAP29, ADAMTS9, VPS25, ERG28, ANKRD37, ATG14, PNPLA8, TSEN15, PGM2, DUSP1, TNFRSF21, GDA, SEMA6A, FAM43A, STAG1, PAQR5, AJUBA, ECH1, MSMO1, CYP24A1, PSPC1, TULP3, MFGE8, THAP1, UBE2D1, PRIM1, ZFAND5, BNIP3L, CA12, DPYSL2, ZDHHC7, CCDC59, MAML2, PACS1, MACO1, FAM13B, BRWD3, RBM39, XPO5, FAT1, TMEM45B, BIRC3, PRKCSH, MBNL3, ARL4C, EXPH5, HCFC2, PEX12, CFAP54, LOX, EDN1, MOCOS, ARL17A, THUMPD2, KIT, SRSF6, PON2, PM20D2, DMKN, ANGEL1, ATP6V1C1, MPV17L2, RAD54L, METTL3, MX1, SUPT20H, IDH1, GYS1, TAP1, DAAM1, UCHL3, NR1D1, PIK3R3, TMEM47, MCM3, ABCC1, IL18, FYCO1, LHX1, MFAP5, RAB11FIP1, ZFP36L2, PARP14, SLC29A3, VAMP4, NDUFV1, PSTPIP2, CAVIN3, RNF144B, SIPA1L3, SERINC2, TBC1D23, IFI27, ZEB2, FGD1, APEH, CEP135, ASNSD1, PRELID3A, PCDH11Y, PDK1, CHAF1B, H2AC8, SHARPIN, AHNAK2, XRCC1, PMS2, SEMA6B, ABHD2, CFDP1, RAD51, LIMA1, ELOVL4, MT1B, MMP3, MYO5B, S100A2, SEC11C, SORT1, DNAJC25, ITGA5, KRT81, PSENEN, DUSP9, HMOX1, DDIT4, EXOSC5, PTAR1, SCD, NFIC, YPEL5, RASGEF1B, RRAGC, ZNF148, NDOR1, SLC25A27, NPTX2, HMGA1, VDR, AFAP1, CXCR4, STC1, STK17B, HSPG2, ENY2, SMAD3, RBM15, EPC1, ARLN, FOXD4L1, IL6ST, MED23, RBPMS2, ZNF185, CDK11B, SLC39A8, PTPN13, CTPS1, MTCL2, SAA1, ANO5, PLEKHA6, RUSC2, H2BC21, DNPH1, CHD7, CTSH, KLF7, RSBN1, AGTPBP1, FAM171A2, DUS2, ACACA, SCD5, STS, H3C10, LPP, CXCL2, DAW1, PTHLH, TTPAL, MTX2, GAB2, DLC1, MALL, RTKN2, SPP1, MRTFB, RND3, KRT7, IRS2, ANPEP, RPL13A, OPTN, IGFBPL1, TMEM179B, ADAMTS1, GJA1, CIART, ARRB2, SORBS2, SORD, PRKAA2, NPIPB3, KLF6, PRR12, RHOF, LDLR, KLF8, PLOD2, RASSF6, HELLS, SLFN13, NXPH4, ZNF583, C1orf116, TMEM126A, RFPL4A, TRIB2, MRPL42, SNAI1, CDK2, TINAGL1, PLCXD2, PIGL, ZNF106, CCBE1, G3BP1, SLC10A5, CBL, SALL1, ACAT2
Column: Table1.xlsx-H-MMC_vs_N-MMC-Unnamed_6

Paper: PMC12202450
